Source: Rummagene, which extracts columns of genes from supplementary tables. Genes are given as human symbols even where the study used another organism, and not in the table's order.

Genes (31): ANGPTL4 B4GALT1 BTN3A2 CCN5 CD302 CD84 CLSTN2 CRISP3 FLT3LG GDF15 IL17A IL2RA LGALS9 LILRB4 LRG1 LY9 MXRA8 NOS3 NPR1 PADI2 PLA2G2A PNMA2 PPP1R14D RGS8 RNASE6 SLAMF8 SUSD4 TNFRSF6B UPK3A VSIG4 WFDC2
Column: 12885_2026_16641_MOESM1_ESM.docx-8-Protein

Paper: PMC13692908
